Source: Rummagene, which extracts columns of genes from supplementary tables. Genes are given as human symbols even where the study used another organism, and not in the table's order.

Genes (13): TUBB6, THBS1, ARHGAP5, FLNC, IFNAR2, TUBB2B, NTF3, ITGB8, PDGFRA, EIF4B, LPAR1, CHAD, DOCK1
Column: BMRI2022-9093614.nxml--mRNA
Caption: Importantly, **3**  Genes identified in 3 KEGG pathways including focal adhesion, PI3K-Akt signaling pathway, and gap junctionTUBB2BTHBS1EIF4BNTF3IFNAR2FLNCARHGAP5TUBB6PDGFRADOCK1CHADLPAR1ITGB8

Paper: PMC9217536
